Paper: PMC6300607 (part 2 of 2)
Gene lists read by software from the paper's tables and supplementary files (Rummagene). Names were converted to human gene symbols, whatever the organism studied; row order is not kept.

Column: 41467_2018_7620_MOESM9_ESM.xlsx-common_BRD4-S_KO_MLL-AF9_loci-Unnamed_12
Caption: binding upon iBET treatment21 (Fig. 4a, Supplementary Fig. 10a, b, Supplementary Data 6). Furthermore, 58**7**  Supplementary Data 7
Genes (502): AAK1, ABCA7, ABCB10, ACTA1, ACTN4, ADGRA2, ADGRL3, ADORA3, AFF1, AFG1L, AHNAK, AHRR, AKAP8, AKR1A1, AKT3, AMD1, AMPD2, ANGPTL1, ANKRD11, ANKRD18B, ANKS1A, AP2S1, APLP2, ARF1, ARHGAP1, ARHGAP25, ARHGEF2, ARID1A, ARID1B, ARID2, ARL8B, ARMC5, ARMH1, ARRB1, ARTN, ASF1A, ATP2B4, ATP8B4, ATXN7L3, AVL9, AZIN1, B3GNT2, B3GNT7, B4GALT3, BATF3, BCL2, BCL2L10, BCLAF1, BCR, BICRAL, BIN2, BMF, BRD3, BRD4, BTBD19, C10orf105, C19orf81, C1orf162, CACYBP, CAMKK2, CAP1, CAT, CBX4, CC2D1B, CCDC12, CCDC149, CCDC30, CCN4, CCND3, CCR2, CCSAP, CD300A, CD300LF, CDC14A, CDC73, CDCA5, CDH23, CDK19, CDK6, CDKN1A, CDKN2C, CEBPD, CELF2, CEP170, CEP192, CEP350, CERS2, CFAP119, CFLAR, CHD2, CHST11, CHST13, CHSY1, CITED2, CKLF-CMTM1, CLIC5, CLXN, CMIP, CNIH3, CNPY3, CNST, COL23A1, COQ8A, COX20, CPLANE2, CPQ, CPT2, CREB3, CREG1, CRTAM, CSF1R, CSRP1, CTBP2, CTDSP1, CTDSP2, CTNNB1, CTPS1, CTSB, CXXC5, CYRIB, CYTH4, DCANP1, DCPS, DCTN4, DDO, DECR1, DEDD, DEDD2, DEF6, DENND1A, DENND1B, DENND2D, DENND3, DENND4B, DERL1, DHRS2, DIO1, DMRTA2, DNAJC5B, DOCK8, DOK2, DOT1L, DPYSL2, DRC10, DRC8, DUSP10, DUSP3, DUSP6, EDEM1, EGFL7, EGLN1, EHD1, EIF3H, EIF4EBP1, EIF4EBP3, ELF1, EPB41L2, EPN1, EPS8L3, ESYT2, ETV5, EVL, EXOSC4, FADS2, FAM107B, FAM20B, FAM53B, FANCE, FBXO5, FCER1G, FCMR, FDFT1, FGFR1, FKBP5, FLNB, FLRT1, FMNL1, FNBP1, FOXJ3, FOXP1, FOXP4, FRY, FSCN1, FTH1, G0S2, GFI1, GLUL, GNAQ, GNG7, GPR132, GPR183, GRAMD4, GRIN2C, GRK6, GSDMC, GSE1, GTSF1L, H2AX, H3-5, H6PD, HAAO, HCK, HCST, HHIPL2, HIPK1, HLX, HSH2D, HTRA4, IBA57, ICOSLG, ID2, IGF2BP2, INPP5D, INSR, INTS7, IQSEC1, IRAG2, IRAK3, IRF2BP2, IRF2BPL, ITPR1, IZUMO4, JMJD1C, KANK1, KBTBD11, KCNAB2, KCNK5, KCNN2, KCTD10, KDM4C, KDM5B, KIF21B, KIF26B, KIZ, KLHDC4, KLHL18, LAPTM5, LCP1, LCP2, LEFTY1, LEMD2, LIX1L, LMNA, LRIG2, LRRC8D, LRRFIP1, LTAP1, LTB4R, LYN, LYST, MACROH2A1, MADD, MAFA, MAP1LC3B2, MAP3K1, MAP3K5, MBP, MDGA1, MED13L, MEF2D, MGAT1, MGAT2, MIDEAS, MKNK1, MLLT1, MLLT10, MLLT11, MRFAP1, MRTFA, MT1A, MTR, MYB, MYC, MYH9, MYO1F, NACA, NADK, NAT9, NCALD, NCF2, NCK1, NCK2, NDRG1, NDUFS2, NEK6, NEMP2, NFE2L1, NFX1, NHSL1, NIBAN3, NIPBL, NLRP3, NPLOC4, NR1H2, NR3C1, NSMAF, NTPCR, NUDT3, NUMB, NUP210L, OAF, OARD1, OSTM1, P2RX7, PACC1, PACSIN2, PAG1, PARP1, PBX3, PDE3B, PDE4B, PDE4DIP, PDE7A, PECAM1, PFKFB4, PGAM1, PGS1, PHGDH, PHIP, PHLPP1, PIGV, PIWIL4, PLCG2, PLEC, PLEK, PLEKHO1, PMFBP1, PMVK, PNISR, PNOC, PNRC1, POC1A, POFUT1, POLH, PPARD, PPCDC, PPIF, PPP2R5A, PRAG1, PRDM1, PRMT2IP, PRPF38B, PTEN, PTH1R, PTK2B, PTK7, PTTG1IP, PWWP2B, PWWP3A, QSOX1, QSOX2, RAB6B, RAC1, RAPGEF1, RARA, RASSF5, RBM12B, RCSD1, REEP3, REEP4, RELT, RFX5, RHOG, RIMS3, RNF122, RNF139, RPRD2, RPS9, RRM2B, RSL24D1, RTN4, RUNX1, RUNX2, S100A11, S100A4, SAFB, SAMD10, SARAF, SARS1, SCAF11, SCMH1, SDCBP, SELPLG, SENP6, SEPTIN9, SESN2, SETD7, SFT2D3, SH2B3, SH3BGRL3, SH3BP1, SH3GL1, SINHCAF, SKIDA1, SLA, SLC16A1, SLC22A15, SLC22A16, SLC25A19, SLC25A51, SLC27A3, SLC35E1, SLC38A2, SLC6A6, SMAD3, SMAP2, SMARCA2, SMG9, SMYD3, SPEN, SPI1, SPMIP3, SRA1, SRGN, SRRD, SRSF3, ST3GAL1, ST3GAL3, ST3GAL4, STC2, STIM1, STING1, STK10, STPG4, STT3A, SUB1, SUN2, SUPT16H, SYK, SYNJ2, SYT11, TACC1, TAF5L, TAGAP, TARBP1, TATDN3, TBC1D16, TBC1D20, TBC1D2B, TBC1D8, TCEA3, TEC, TFEB, TK2, TLE4, TM2D2, TMCO1, TMEM123, TNIP1, TNPO1, TNS3, TOE1, TOR1AIP1, TOR4A, TP53BP2, TP73, TPM3, TRA2B, TRAF3IP3, TRERF1, TRIM25, TRIM55, TRPC4AP, TTC7A, TXLNA, TXNIP, TXNRD2, UBAC2, UBAP2, UBASH3B, UBE2D2, UCK2, UHRF2, USF1, USP2, USP32, VAMP5, VASP, VAV2, VEGFA, VMP1, VSIR, WARS1, WBP4, WDR26, WDR6, WIPF1, WT1, XXYLT1, YWHAZ, ZBTB5, ZBTB7B, ZCCHC3, ZFP36L2, ZMIZ1, ZNF280D, ZNF414, ZNF648, ZNF687, ZNF692, ZSCAN2, ZYX

Column: 41467_2018_7620_MOESM9_ESM.xlsx-common_BRD4-S_KO_MLL-AF9_loci-Unnamed_13
Caption: binding upon iBET treatment21 (Fig. 4a, Supplementary Fig. 10a, b, Supplementary Data 6). Furthermore, 58**7**  Supplementary Data 7
Genes (496): AAK1, ABCA7, ABCB10, ACTA1, ACTN4, ADGRA2, ADGRL3, ADORA3, AFF1, AFG1L, AHNAK, AHRR, AKAP8, AKR1A1, AKT3, AMD1, AMPD2, ANGPTL1, ANKRD11, ANKRD18B, ANKS1A, AP2S1, APLP2, ARF1, ARHGAP1, ARHGAP25, ARHGEF2, ARID1A, ARID1B, ARID2, ARL8B, ARMC5, ARMH1, ARRB1, ARTN, ASF1A, ATP2B4, ATP8B4, ATXN7L3, AVL9, AZIN1, B3GNT2, B3GNT7, B4GALT3, BATF3, BCL2, BCL2L10, BCLAF1, BCR, BICRAL, BIN2, BMF, BRD3, BRD4, BTBD19, C10orf105, C19orf81, C1orf162, CACYBP, CAMKK2, CAP1, CAT, CBX4, CC2D1B, CCDC12, CCDC149, CCDC30, CCN4, CCND3, CCR2, CCSAP, CD300A, CD300LF, CDC14A, CDC73, CDCA5, CDH23, CDK19, CDK6, CDKN1A, CDKN2C, CEBPD, CELF2, CEP170, CEP192, CEP350, CERS2, CFAP119, CFLAR, CHST11, CHST13, CHSY1, CITED2, CKLF-CMTM1, CLIC5, CLXN, CMIP, CNIH3, CNPY3, CNST, COL23A1, COQ8A, COX20, CPLANE2, CPQ, CPT2, CREB3, CREG1, CRTAM, CSF1R, CSRP1, CTBP2, CTDSP1, CTDSP2, CTNNB1, CTPS1, CTSB, CXXC5, CYRIB, CYTH4, DCANP1, DCPS, DCTN4, DDO, DECR1, DEDD, DEDD2, DEF6, DENND1A, DENND1B, DENND2D, DENND3, DENND4B, DERL1, DHRS2, DIO1, DMRTA2, DNAJC5B, DOCK8, DOK2, DOT1L, DPYSL2, DRC10, DRC8, DUSP10, DUSP3, DUSP6, EDEM1, EGFL7, EGLN1, EHD1, EIF3H, EIF4EBP1, EIF4EBP3, ELF1, EPB41L2, EPN1, EPS8L3, ESYT2, ETV5, EVL, EXOSC4, FADS2, FAM107B, FAM20B, FAM53B, FANCE, FBXO5, FCER1G, FCMR, FDFT1, FGFR1, FKBP5, FLNB, FLRT1, FMNL1, FNBP1, FOXJ3, FOXP1, FOXP4, FRY, FSCN1, FTH1, G0S2, GFI1, GLUL, GNAQ, GNG7, GPR132, GPR183, GRAMD4, GRIN2C, GRK6, GSDMC, GSE1, GTSF1L, H2AX, H3-5, H6PD, HAAO, HCK, HCST, HHIPL2, HIPK1, HLX, HSH2D, HTRA4, IBA57, ICOSLG, ID2, IGF2BP2, INPP5D, INSR, INTS7, IQSEC1, IRAG2, IRAK3, IRF2BP2, IRF2BPL, ITPR1, IZUMO4, JMJD1C, KANK1, KBTBD11, KCNAB2, KCNK5, KCNN2, KCTD10, KDM4C, KDM5B, KIF21B, KIF26B, KIZ, KLHDC4, KLHL18, LAPTM5, LCP1, LCP2, LEFTY1, LEMD2, LIX1L, LMNA, LRIG2, LRRC8D, LRRFIP1, LTAP1, LTB4R, LYN, LYST, MACROH2A1, MADD, MAFA, MAP1LC3B2, MAP3K1, MAP3K5, MBP, MDGA1, MED13L, MEF2D, MGAT1, MGAT2, MIDEAS, MKNK1, MLLT1, MLLT10, MLLT11, MRFAP1, MRTFA, MT1A, MTR, MYB, MYC, MYH9, MYO1F, NACA, NADK, NAT9, NCALD, NCF2, NCK1, NCK2, NDRG1, NDUFS2, NEK6, NEMP2, NFE2L1, NFX1, NHSL1, NIBAN3, NIPBL, NLRP3, NPLOC4, NR1H2, NR3C1, NSMAF, NTPCR, NUDT3, NUMB, NUP210L, OAF, OARD1, OSTM1, P2RX7, PACC1, PACSIN2, PAG1, PARP1, PBX3, PDE3B, PDE4B, PDE4DIP, PDE7A, PECAM1, PFKFB4, PGAM1, PGS1, PHGDH, PHIP, PHLPP1, PIGV, PIWIL4, PLCG2, PLEC, PLEK, PLEKHO1, PMFBP1, PMVK, PNISR, PNOC, PNRC1, POC1A, POFUT1, POLH, PPARD, PPCDC, PPIF, PPP2R5A, PRAG1, PRDM1, PRMT2IP, PRPF38B, PTEN, PTH1R, PTK2B, PTK7, PTTG1IP, PWWP2B, QSOX1, QSOX2, RAB6B, RAC1, RAPGEF1, RARA, RASSF5, RBM12B, RCSD1, REEP3, REEP4, RELT, RFX5, RHOG, RIMS3, RNF122, RNF139, RPRD2, RPS9, RRM2B, RSL24D1, RTN4, RUNX1, RUNX2, S100A11, S100A4, SAFB, SAMD10, SARAF, SCAF11, SCMH1, SDCBP, SELPLG, SENP6, SESN2, SETD7, SFT2D3, SH2B3, SH3BGRL3, SH3BP1, SH3GL1, SINHCAF, SKIDA1, SLA, SLC16A1, SLC22A15, SLC22A16, SLC25A19, SLC25A51, SLC27A3, SLC35E1, SLC38A2, SLC6A6, SMAD3, SMAP2, SMARCA2, SMG9, SMYD3, SPEN, SPI1, SPMIP3, SRA1, SRGN, SRRD, SRSF3, ST3GAL1, ST3GAL3, ST3GAL4, STC2, STING1, STK10, STPG4, STT3A, SUB1, SUN2, SUPT16H, SYK, SYNJ2, SYT11, TACC1, TAF5L, TAGAP, TARBP1, TARP, TATDN3, TBC1D16, TBC1D20, TBC1D2B, TBC1D8, TCEA3, TEC, TFEB, TK2, TLE4, TM2D2, TMCO1, TMEM123, TNFAIP8L2-SCNM1, TNIP1, TNPO1, TNS3, TOE1, TOR1AIP1, TOR4A, TP53BP2, TP73, TPM3, TRA2B, TRAF3IP3, TRERF1, TRIM25, TRIM55, TRPC4AP, TTC7A, TXLNA, TXNIP, TXNRD2, UBAC2, UBAP2, UBASH3B, UBE2D2, UHRF2, USF1, USP2, USP32, VAMP5, VASP, VAV2, VEGFA, VSIR, WARS1, WBP4, WDR26, WDR6, WIPF1, WT1, XXYLT1, YWHAZ, ZBTB5, ZBTB7B, ZCCHC3, ZFP36L2, ZMIZ1, ZNF414, ZNF648, ZNF687, ZNF692, ZSCAN2, ZYX

Column: 41467_2018_7620_MOESM5_ESM.xlsx-Splice_site_changes_Drug-Unnamed_5
Caption: we performed deep RNA-seq of THP1 cells using either SRPK1 gRNA or treatment with **3**  Supplementary Data 3
Genes (760): ABCE1, ABCF2, ABI1, ABRACL, ABRAXAS1, ACADVL, ACIN1, ACP1, ACTR2, ACTR3, ADGRL3, AGPAT5, AGPS, AIF1, AK2, AKR1A1, AKT1, ALDOA, ALG13, ALG3, ALG6, ALG8, AMD1, ANAPC4, ANAPC5, ANKRD28, ANO6, ANP32E, ANTKMT, AP2A2, AP3S1, APEH, APLP2, APRT, ARF4, ARF6, ARFGEF1, ARFIP1, ARGLU1, ARHGEF1, ARL5A, ARL6IP5, ARLN, ARMC1, ARMC10, ARPC5, ARPP19, ASAH1, ASB1, ASNS, ATAD2, ATG5, ATOX1, ATP11B, ATP13A1, ATP23, ATP5F1D, ATP5MC1, ATP5ME, ATP6V1C1, ATRN, AZU1, B2M, BAG6, BANF1, BCAS2, BCAT1, BCCIP, BCL11A, BCLAF1, BLM, BNIP2, BROX, BTAF1, BTF3L4, BZW1, C11orf24, C11orf58, C1D, C1orf52, C4orf33, C5orf15, C6orf62, CACNA2D4, CAMKK1, CAMLG, CANX, CAPRIN1, CAPZA2, CARD19, CAST, CBFB, CBX3, CCDC59, CCM2, CCNC, CCND3, CCNG1, CCNI, CCNL2, CCT2, CD151, CD164, CD33, CD4, CDC123, CDC16, CDC42SE2, CDCA7, CDK1, CDK10, CDK12, CDK6, CDKN2A, CDKN2C, CDS2, CENPH, CEP41, CHCHD7, CHLSN, CHMP2B, CHPT1, CIAO2A, CIBAR1, CIRBP, CIZ1, CKS2, CLASRP, CLIC4, CLINT1, CMPK1, CNBP, CNDP2, CNN2, CNTRL, COL9A3, COMMD10, COMMD8, COPS2, COPS7B, COPS8, CPEB2, CPNE3, CPNE5, CPNE7, CPSF6, CRBN, CREB1, CREBZF, CSE1L, CSMD3, CSNK2A2, CSPP1, CTSA, CUL4A, CUTA, CYCS, CYRIB, CYTH1, DAP3, DAZAP1, DCTD, DCUN1D1, DDX21, DEK, DENND3, DGKZ, DHPS, DHRS4, DHX29, DLAT, DNAJC2, DPEP2, DPY19L1, DR1, DUSP3, DUT, DYRK1B, EBF1, EED, EEF1D, EIF1AX, EIF3H, EIF3J, EIF3K, EIF3M, EIF4E2, EIF4G1, EIF4H, ELOC, ELOVL5, EMB, EMP3, ENOSF1, ENSA, ENTR1, ENY2, ERCC2, ERI1, ERP29, ETFRF1, ETHE1, ETNK1, EVL, EXOC7, EXOSC8, F3, FAHD2A, FAM111A, FAM114A2, FAM120A, FAM199X, FAM204A, FAM76B, FAM91A1, FANCI, FARP2, FASTKD1, FBRSL1, FBXO38, FBXO5, FCF1, FIBCD1, FNBP1, FPGS, FRYL, FSD1L, FUBP1, FUS, FXR1, FYN, G2E3, G3BP1, G6PD, GAR1, GDI2, GHITM, GLMN, GLS, GMFB, GNAS, GNB4, GPANK1, GPBP1L1, GPN2, GPN3, GRAMD1A, GSDMD, GTF2A2, GTF3A, GTPBP4, H2AZ1, H2BC15, HACD3, HDLBP, HEBP2, HEMK1, HMGA1, HMGB1, HMGB2, HMGCR, HMGN2, HMGN3, HMGN5, HNRNPA1, HNRNPA2B1, HNRNPAB, HNRNPC, HNRNPDL, HNRNPF, HNRNPH1, HNRNPH3, HNRNPM, HNRNPR, HP1BP3, HPF1, HPRT1, HRAS, HSP90AA1, HSPH1, IARS1, IDI1, IDUA, IFNAR1, IFNGR1, IFT88, IKBKB, IKZF2, IL18, IL1RAP, IMPA1, INTS10, INTS3, IP6K2, IPO7, IRF3, ITFG2, ITGB1BP1, ITM2B, IVNS1ABP, JOSD1, KBTBD3, KHDRBS1, KIF20B, KLHL24, KRAS, LACTB2, LAMP2, LANCL1, LBR, LDHA, LETMD1, LGALS1, LIG4, LIMD2, LMBRD1, LMBRD2, LMNB1, LMO2, LNX2, LRIF1, LRRC14, LRRFIP2, LSM14A, LSM5, LST1, LUC7L, LUC7L3, LYPLA1, MACROH2A1, MAD2L1, MAGOHB, MAP3K7, MAPK9, MAPKAPK3, MAPKAPK5, MAT2A, MAT2B, MATK, MATR3, MBNL1, MBTD1, MCM7, MCPH1, MEA1, MED24, MED28, MED4, MEF2C, METAP2, METTL26, METTL5, MFF, MGAT1, MIB1, MIER1, MITD1, MLC1, MLST8, MMUT, MOB3A, MPHOSPH6, MR1, MRPL23, MRPL42, MRPL51, MRPL52, MRPS25, MRPS27, MRPS7, MRRF, MRTO4, MSI2, MTCH1, MTDH, MTHFD2, MTMR4, MTMR6, MYB, MZT1, NAA38, NADSYN1, NAP1L1, NARS1, NBN, NCAM2, NCBP2, NCOA4, NDFIP2, NDRG1, NDUFA5, NDUFAF3, NELFCD, NET1, NGLY1, NIPA2, NIPBL, NIPSNAP3A, NIPSNAP3B, NMT1, NOL10, NOL11, NPEPPS, NPM1, NREP, NSD3, NSUN4, NT5C3A, NUB1, NUCB2, NUCKS1, NUCLEOLIN, NUDT1, NUDT21, NUMA1, NUMB, NUS1, NXT2, ODF2L, OFD1, OGDH, OGT, OLA1, ORC3, OSBPL8, OSBPL9, OSGEP, OSTC, OTUD6B, PABIR2, PABPC1, PABPC4, PAIP2, PAK2, PALM, PAN3, PAPOLA, PARK7, PARL, PARVG, PCGF5, PCM1, PCMT1, PCNA, PCNP, PDCD2, PDCD5, PDE7A, PDS5A, PDZD7, PHB1, PHF6, PHIP, PICALM, PIDD1, PIGB, PIGF, PIGN, PIH1D1, PIN4, PKM, PLXNB2, PLXND1, PM20D2, PNRC1, POLR3G, POMP, POP5, POT1, PPA1, PPIG, PPP1CC, PPP2R2A, PPP2R2D, PPP2R5C, PPP6C, PPWD1, PRDX3, PRELID3B, PRKAA1, PRKDC, PRMT2, PRPF40A, PRRC1, PSIP1, PTAR1, PTBP3, PTGES3, PTK2B, PTMA, PTPRC, PTS, PUF60, PUM2, QKI, R3HCC1, RAB14, RAB1A, RAB21, RAB8B, RALY, RAN, RANBP9, RAP1A, RB1, RBBP7, RBIS, RBM28, RBM3, RBM39, RBM8A, RER1, RFC3, RFXANK, RGS19, RHEB, RIF1, RMDN1, RNF145, RNF19A, RNF216, RNF44, ROGDI, RPAIN, RPL10A, RPL12, RPL15, RPL19, RPL22, RPL22L1, RPL27, RPL28, RPL31, RPL34, RPL35A, RPL37, RPL37A, RPL41, RPL6, RPL7, RPL8, RPL9, RPLP0, RPP40, RPS12, RPS14, RPS15, RPS19, RPS24, RPS26, RPS27, RPS27A, RPS27L, RPS4X, RPS6KA1, RPS6KB2, RPS9, RRAGD, RRM2B, RSL1D1, RSL24D1, RUNX1, RUNX2, RUVBL1, SARAF, SCAMP1, SCOC, SDCBP, SEC13, SELENOI, SELENOT, SEPHS1, SERBP1, SERINC1, SF1, SF3B1, SFPQ, SFR1, SH3BGRL, SHMT2, SHOC2, SINHCAF, SKA2, SLC16A3, SLC17A9, SLC20A2, SLC25A13, SLC25A40, SLC25A46, SLC30A5, SLC35B3, SLC39A7, SLC3A2, SLC44A1, SLC5A6, SLC7A6, SMC4, SMIM15, SMIM19, SMIM30, SMNDC1, SNAP23, SNAPC2, SNRNP70, SNRPC, SNRPE, SNU13, SNX1, SNX10, SNX3, SOCS2, SOD1, SOS2, SPPL2A, SPTAN1, SRGN, SRP14, SRP72, SRP9, SRRM1, SRRT, SRSF11, SRSF3, SRSF6, SRSF7, SSBP2, SSBP4, SSR3, ST13, STK26, STMP1, STT3B, STXBP3, SUB1, SUCLA2, SUMO1, SUPT20H, SUZ12, SYNGR1, SYPL1, TAF2, TAF9, TAOK3, TAPT1, TARBP1, TARDBP, TASOR, TBL1XR1, TCEA1, TCEA2, TCERG1, TCF3, TERF1, TEX30, TFEC, THADA, THAP1, THOC2, TIMM17A, TM2D1, TM9SF2, TM9SF3, TMA16, TMA7, TMBIM6, TMCO1, TMED2, TMED5, TMEM106B, TMEM123, TMEM14C, TMEM165, TMEM168, TMEM209, TMEM219, TMEM230, TMEM243, TMEM259, TMEM41B, TMEM59, TMEM67, TMPO, TMSB4X, TMX1, TNPO1, TOMM20, TOP2A, TPRKB, TRA2A, TRA2B, TRABD, TRAFD1, TRAM1, TRIM41, TRIM65, TRIP12, TRIR, TRNT1, TRPM7, TTC32, TTC33, TUBB6, TXNL4A, U2AF1, UBA1, UBA2, UBA3, UBA52, UBAC2, UBE2B, UBE2D1, UBE2D3, UBE2E1, UBE2J1, UBE2K, UBE2Q2, UBE2V2, UBE3A, UBL3, UBTF, UFD1, UFM1, UGP2, UHMK1, UHRF2, UNG, UNKL, UQCRH, USO1, VAPA, VAT1, VCF1, VPS26A, VPS54, VWA5A, WAC, WARS1, WASHC4, WDFY1, WDR4, WDR54, WIZ, XPO1, XPOT, YME1L1, YWHAG, YWHAZ, ZBTB35, ZCCHC10, ZCCHC9, ZDHHC2, ZDHHC20, ZFAND1, ZFAND2B, ZFAND6, ZFTRAF1, ZNF317, ZNF326, ZNF706, ZRANB2
